Paper: PMC9076385
Source: Rummagene, which extracts columns of genes from supplementary tables. Genes are given as human symbols even where the study used another organism, and not in the table's order.

Column: RA-009-C9RA08970E.nxml--Gene_names
Caption: regulating the estrogen receptors; this was consistent with the above prediction.23 As shown in **Table 2**  Features of the C-T networkIGF1RHSP90AA1PIK3CASRCDDX5COX2LCN2PRKCAmTORADAM17EGFRCDH1FGFR2PTGS2ERBB3BCL2ABL1PIK3CDCA4CA2PLAUTOP1MTINSRPRKCGJAK2CDK6DHFRCXCR4CTSDMDM2CXCL12AKT1
Genes (31): ABL1 ADAM17 AKT1 BCL2 CA2 CA4 CDH1 CDK6 CTSD CXCL12 CXCR4 DDX5 DHFR EGFR ERBB3 FGFR2 HSP90AA1 IGF1R INSR JAK2 LCN2 MDM2 MT-CO2 PIK3CA PIK3CD PLAU PRKCA PRKCG PTGS2 SRC TOP1MT
